Paper: PMC6503642 (part 2 of 2)
Source: Rummagene, which extracts columns of genes from supplementary tables. Genes are given as human symbols even where the study used another organism, and not in the table's order.

Column: Table_6.XLSX-Table_S6-2-mRNA_Gene_Symbol
Genes (1613): MSRB3 ARK2N AKT1S1 MED1 MEX3D PARP8 NAA10 ELK1 SNRPA GART ARHGEF12 SIX6 EMILIN2 NPBWR1 RIPPLY1 HSF4 MRPS26 PIWIL3 OR5B17 RBM33 DARS1 CPNE8 C5AR1 STOX2 TTLL5 CLEC2B LCP2 BEND2 C20orf173 DPPA5 CYSLTR2 TERF2 ARHGAP4 MYRF ZDHHC15 HIPK4 CCDC152 PRAM1 LAT SEMA6D DIPK2B EFS ZNF652 NDUFS7 GPR22 ARMCX2 PNLIPRP1 CTSC ZC3H12C CDK5R2 HPGDS TSEN34 IL1RAPL2 ICAM1 SEMA6C NXPH1 ZMYM4 CPN2 TAS2R60 OSGEP ANKRD10 MAP7D2 POPDC2 CDC14A HSD17B10 MAGED2 F8 RNF111 GDPD2 SRSF9 STEEP1 GINS2 SPAG4 MFAP3 DZIP1L TSPAN6 CMTM5 HIF1A EZH1 CNN1 DPP9 KCNIP4 RBAK PRPS2 NTMT2 NECTIN1 UBP1 LAMP3 CHRDL1 ONECUT1 MSLN NCOA3 ALX1 IAH1 CD9 DUSP1 PEBP1 MSR1 ERP29 MRNIP XKR7 SIDT2 SYNM FOXB1 GABRQ LRRC38 CLDN1 PKN3 CYP2J2 MAS1 LIMS2 MTMR10 CUL4B MED11 RTP3 DEPTOR ACTC1 GARIN4 RAD9B TNFRSF12A CD48 XTBD1 CYP4V2 OR2T1 ARHGEF5 IFT38 GALNT2 RPL29 ANAPC13 SH3GLB1 PIH1D1 HAMP KCNK4 DUSP28 PAX5 ATG4D MED8 MINK1 PBX3 IL4R SKP2 BRAF RASA1 CCL22 TRIM77 LHFPL7 CSN2 CSF3R BOD1L1 CLDN25 F11R ADGRE2 ENG AAGAB SERPINB5 CDH11 CD34 GNRH1 SLC5A2 ARHGAP31 OR2G3 B4GALT5 SUMF1 NUDT18 TMEM160 BPIFB4 GMPR LRTOMT CD151 RPL10 KCNMB1 LSM14A RELA TRAF3 ITM2A RPLP2 UBR1 CNOT1 OR2Z1 SCAF11 NIPAL4 NIPBL HVCN1 RPL23 GATAD2B PCYT1B OCRL CRISP2 PEX19 DNPH1 RGL2 MAPK8 KLHL30 UPK2 DVL3 CHRM5 RAPH1 BCL11A NSD1 DHRS7C KATNAL1 GJD3 CALD1 IMP3 PTF1A WDFY3 EDNRA IFNL2 GTF3C6 TAAR2 IL6 PERM1 IFIT5 QSER1 BEND6 CD177 VSX2 S100A2 OR5B12 LRTM2 NOAZFP GPR34 OR5A2 SP4 PITPNB SLC7A8 MS4A1 SLC32A1 SEMA7A MX2 OR1J2 GPN1 BMPER SLC39A4 FCGR2B PTAR1 DAZL MMAB NKG7 ARG2 GRIA3 ANXA10 HIVEP1 HK3 VIL1 TREM2 TOX3 CCDC182 ADIG NPAS2 CCDC120 GATA2 GORASP2 H1-3 AKAP11 CFD NDUFB3 MGAT1 CELF1 RP1L1 OR10G3 TMEM80 NFATC2 ZDHHC2 C11orf87 PDP1 GMNC BSX EMX2 TEK SLC25A14 ERAS RBM25 AGGF1 PRSS33 OLAH MYPOP GSK3B TBC1D5 ZC2HC1A TPM2 PSMC2 MX1 MAGED1 ILF2 MEF2D SPAG11B MKI67 POU3F2 YPEL5 CEACAM19 NHLH1 CAPN7 CNTN1 MT-ND4 OR5B21 FOXI2 KLHL31 LYRM7 NPPB PNKP DISC1 IL17RD LRCH3 PLS3 RAB7A MED14 USP18 CD200R1 PDZD4 DENND4C FOXK1 OR51S1 PRICKLE1 STAT1 FST CAMTA2 CPLX1 NLRP3 TAMALIN SUPT7L RAD51AP2 CFLAR FEN1 NFKBID RBL1 BCCIP S100PBP SLC30A7 TTI2 ACIN1 UBQLN3 FBXO3 SORCS1 CDADC1 MYH9 IRX4 TIMP1 TNNC1 LBX1 SRSF4 TSPAN16 FYB1 OR9Q2 BIRC6 REPIN1 MID1 TMPRSS11E CYP4X1 CABP2 KISS1R CPSF7 WNT3A UBE2G1 GPR6 RAB24 BCLAF3 SIN3A ZNF609 MMACHC CCDC177 ERGIC1 FAM163B OR51B5 GTF3C3 RBBP5 ZFYVE21 LAMTOR2 HNRNPUL1 VCL PAPOLG NEMF CSNK1D MLLT3 WDR88 TTC28 HEPACAM2 MCUR1 LYST ATP4B FCAMR ADCK2 LITAF TBX4 NFKBIZ RFLNA ATXN2L PWWP3B XAF1 BRD10 FGF5 CDK5RAP1 GDF2 MPPE1 MAPKAPK5 ITGA3 HIVEP2 BACH2 ZNF148 TSACC UBN2 CKAP2L CD101 NAA20 HEXIM2 FMR1 DDX60 PSTPIP2 SPATA32 GPX5 ARL15 ARHGAP36 PPM1A GJB7 OR4K17 S100A16 KIAA1217 ACOT9 GATD1 ANK3 FAM168A SENP5 SOX9 OR2K2 NCOA6 COL14A1 SEPTIN4 PITPNM2 ANTXRL GNB5 OR5I1 MUC1 RHBDL1 RABEP2 ATP5F1D CCDC9B OR56A1 TSLIG3B EIF3E OR8D1 TRAPPC11 PHC3 DENND10 RD3L IL4 DLEU7 DMC1 RRP1B LALBA PLP2 FGF6 TMEM244 ATAT1 MC3R OR10A4 RBM24 UBE2N ZNF703 EIPR1 DMPK STAG2 SS18 CD86 TEX38 ASXL1 CCDC38 JUP AATF C3orf49 PLAAT1 NRIP1 RNASE13 COMMD1 DUOX1 SEMA4G DENND4A MT-ATP6 SF1 TEX10 TCEAL1 SRRM2 MRPS18B MCHR1 NIN ARAF AWAT2 TRIR NEUROD4 SUMF2 N4BP1 GDI2 TBX15 TUT4 RSL1D1 CENPI SLIRP OR11L1 RP1 FGFR1 SULF1 DBX1 IGF2BP2 COX6C OR5D18 MYOM1 TMEM208 CDC45 CENPP HORMAD2 IL25 ABHD17B STYX RORA PMVK OR6J1 ADD3 MANSC4 SPRED3 SFTPD PLGRKT KRT74 AMTN IGBP1 RHOA NDUFV1 RASSF7 KCNV1 FOXK2 TIMCC DXO MLX UXT DRC9 FSHR F2 PIGA PHF12 CCDC122 CRTC2 INHA OR1J1 GLB1L2 BGN HHEX GPR3 SIX4 EPO NTSR2 UBA1 USP7 EDEM2 CNOT6 PLAGL1 DEFB128 CKM CUX1 RAPGEF5 BPIFA2 MIB2 GPATCH1 POU3F4 GLMN ANXA8 OTOP1 MT3 PPT2 HMMR PFN4 LARP4 OR5AU1 OR6C4 RBBP8NL KLHL4 IRF7 CNOT6L KDM6B CHTOP RNF44 COX7B SOX13 ITGAL SMPX PCDHB1 AMBP EFR3A POLR3G IL17RC SETD2 GALNT18 EFCAB5 ARHGAP32 DUOX2 OR6Q1 PAN3 LTO1 EMSY TBR1 CSTF2T ADH5 SENP1 OR11H7 ASF1B SMAD5 GNL2 IL18RAP F5 NDUFAF5 EIF1AX C1orf74 RSAD2 WBP2NL FYN JARID2 ACTG2 DUSP29 HDAC1 DIAPH2 ATRNL1 ADAMTS12 FAM50A PSMB7 ZAR1 CEACAM20 EVI2B RAD23A MICALL1 NPHP1 FOXO1 SMARCA1 BRCA1 OPTC OR5V1 MT-CO3 CMIP CFAP58 AP2A1 NCF4 PRR27 ITGA8 SNTB1 POLR2I THEM5 XPR1 TNNT1 AQP2 GPR26 MT-ND1 H2AC6 THAP1 MAGEB5 RAD23B SKA3 S100A6 RBM20 EHD2 ANKHD1 LGALS12 PDIK1L TET2 KLK4 HMGB2 MRC2 REL APLN C8B PPP1R14A TAGLN DACT2 PIM1 NXF1 ACMSD SH2D1A GRIK2 PDCD1LG2 OR13C8 TCEAL2 SLC10A7 EPB41 ALAS2 MRPL20 HELZ DICER1 TEX47 MYCBP2 STRN BEST1 NAA30 ACTL7A SYNE2 CFP BPIFA1 ACTL9 NPAT TSHR TEAD3 ALKBH5 PPP3R2 SELE NFIB CHST7 BCORL1 LRRC66 BCL2L10 OR52E4 TLR3 SETBP1 DEFB121 RTP1 ZFP64 PRELID2 MCAM LEFTY2 REG3G ST3GAL1 STING1 HOXD12 SCML2 IGF1 SIRPB2 FKBPL ZBTB33 TRNP1 TLR8 WIPF3 SPRED2 TRIM46 HPCAL4 AGPAT1 SH3BP5 PLA2G4A POLR3K OOEP RPL36A-HNRNPH2 NYX PAX6 PRSS58 DES CACFD1 CPVL ATP7A KPNA7 IL18 MPP1 SAMM50 PHF8 IFNB1 NDUFAF7 AGER TALDO1 TLE6 CDK16 MAPDA CLEC7A CC2D2B CHCHD2 ADAM2 SMAD2 FOXB2 PSTPIP1 CFAP95 NAT1 OR10AG1 OR9G4 RBPJ ALPK1 ZNF157 SAMHD1 PRUNE2 COL6A5 TCERG1 TAOK2 PCGF2 WNK4 ENOX2 CREBBP SETD1B LNPK OTOL1 MRPL50 RHOT1 DEFB119 LPO FOXP4 GP6 CRABP2 CLIP3 OR9Q1 TMEM205 POU4F3 CAMK2N2 E2F8 PROK2 RPSA PDLIM3 MRPL40 P2RY13 KIAA0753 RHAG OTUD6A GJB5 REPS1 CCL1 LZTR1 SOX14 OR51B2 HSBP1 RIGI CDK5RAP3 LACTBL1 EIF5 ACTA1 S100A7 ARHGEF9 TEX15 TMPRSS11D AMBRA1 BRK1 TNFRSF1B KLHL8 RPL39 STAU2 APOO COX5B KLRK1 WDR33 CD83 CHST15 KCNJ2 STMN2 WBP11 ACP7 MEF2C BSND ZNF75D FOXE1 ACTL8 TGFBR1 NKX2-1 CCL5 SLC4A8 MAGEB3 OR7G3 AMOT NOB1 SPATA45 ALG13 PICK1 HAND1 BACE2 UBE2C PIK3C2G FOXN3 ECM1 NTNG1 RSF1 C19orf44 ONECUT3 SDC1 TAF11 MRPL17 RBBP7 ELOA AFF4 IKBKG DHX29 OR6K2 GJB1 ZNF684 ACTRT2 PABPC3 H2AC1 WDR3 PLCB1 SMCO2 CARF UNCX TBCA GATAD2A IL12RB2 MAPK4 ELF4 UBE2I MST1 KRTAP24-1 KAT2B OR4X1 BRD7 CABP7 TCAIM TSR2 EPS15L1 MT-CYB OR52L1 MAP3K14 KLF4 GPM6B NKIRAS2 OTX2 CCDC24 EPHA8 TPCN2 PAG1 KICS2 AP1S2 AFF2 SLAIN2 CHD8 VCAM1 ST7L ZNF804B PIK3R1 RPL34 SDHAF1 SKOR2 MBNL3 LONRF3 ASB11 SAP130 CRYBB3 MEIKIN DNAJB1 MFSD6 BAZ2A CXorf58 IL1A MT-ND5 NPSR1 MLXIP HMGB4 TFCP2L1 MT-ND2 CLDN19 SERPINB8 SDE2 DCAF12L2 PRR35 OR52R1 LHX9 GPR150 EGFL6 OR2B6 PBX4 OSBPL1A USP51 CCL17 SMG9 TFAP2D RPRD2 OR4D10 KANSL1 TRAF2 FRS2 PRICKLE3 ABCF3 CYP7A1 C3orf22 COX17 ARMH3 DHX58 THY1 HACL2 RAG2 MAL CD164L2 SUPT4H1 CD84 ERICH3 BRD4 TRAF4 LAMB3 MMP3 DDT PPP3CB STUB1 MTCP1 KDM6A MIDN CTR9 MMP13 PPARD SERPINE2 DRP2 ABCA1 SARDH INSL3 NLRP9 STX1B TAB3 C16orf86 PELI3 EGFL7 LPXN CDC5L PLAC8L1 PREPL SMS SMAD4 ITGB1BP2 HPSE DGUOK PECAM1 SIRPB1 BMPR1B MED13 SPATC1L TRAPPC9 A2M INTS3 ASGR2 CLDN17 TAS2R4 TPM1 ERBIN FMNL2 TIMM50 RBP3 AIFM1 ODR4 ZDHHC9 RAPGEF1 KRT79 RABGEF1 INTS9 LENG8 BAG6 TSKS PER1 STIM2 LDHB PRELID1 MME TEX44 EP300 BARD1 TAB2 EML6 NOX3 USF2 DSG3 PAX9 CAMSAP3 IL22 POLR2E INPP5D GPR52 NOX1 DIS3L KIF18A MYBL2 MECOM GBP2 TBATA OR5C1 SIK3 H2BC12 PGR LYPD6B CHI3L1 NCOR1 POU2F1 PRR32 ZIC4 GSX1 CD53 FABP2 CD1D IFIT1 RPL13A STAC3 MRPL15 RPS16 PNCK PEAK1 SDK1 CYFIP2 FOXL2 EP400 PACSIN1 FLNC GKN2 PRPF8 IFIT2 SPAST COL11A2 KRT84 IQSEC2 OR10Z1 SIPA1L1 GPS2 PODXL BLOC1S2 CLTB KRT28 BCOR MMP12 ATXN2 CD5 ALS2 CIMIP1 SP2 SMARCD3 USP19 SPMIP3 DAZAP2 BTG4 BIRC2 GHSR IL17D TET3 ATN1 ARHGAP21 MDC1 KASH5 NME1 PRR3 GDI1 TGFB2 NPFF SEC24B ELF1 ZNF704 ATP6AP2 ANGPT2 STEAP4 OR10V1 ANKRD17 ARHGDIB PABIR1 ARAP2 TNFRSF11A SH3GLB2 NUP62 SPPL2C TOX4 ECSIT RANBP9 DNAAF4 RRP7A TMEM131 RMI2 CIMIP4 NAA25 AAK1 GPR139 RC3H1 KAT6A MAP1B VRTN OR12D3 SNRPE INTS14 CALML6 IKZF3 ZNF280C MAN1B1 KGD4 PEX16 CYP1A1 ANKRD37 HMX1 IVD HCFC1R1 RPL11 TMEM255A CCNI NIBAN1 NSMCE3 PANX2 OTC ELK4 CCER1 NDRG2 MASTL NLRP12 RASAL2 SNRPD1 PSD CYLC2 OASL ERMN WDR7 HDAC9 PLAUR CACNG3 GPR65 PHACTR1 ZNF800 TNPO1 OR10Q1 HNRNPR IQCF1 HNF1B SLC44A2 SCD KDELR1 FEZF1 LY6H PDZD8 ILF3 FCHSD2 EHD1 ZNF541 ABCB1 FOXP1 ODF1 SAMD4A SH2B3 SRPX USP9Y ADAM10 GADD45G JADE2 SLC9C2 UBA7 OR6Y1 SLC25A43 LRP3 SLC16A6 HSPB7 GLIPR1L1 POP5 NLGN4X IL27RA PYGM MAOA FABP3 SPOCD1 NLRP8 RNF4 PDK2 FATE1 TMEM187 AQP5 CCR1 ZNF608 ZIC1 EN2 USPL1 CHST3 S100A3 PHF13 IER3 DUSP21 EMC10 LEUTX CCR6 OR5AR1 HSPH1 XRN2 XIRP2 FMR1NB FBXO36 FASTKD1 CRX NUTM1 BICRA ZFHX3 WNK1 ABR STK38 NCBP2L GNAS CD300LB TGM2 ENTPD1 CCDC25 TRIM9 IQCF2 LTN1 ATF3 RBMS2 MYO1D BICRAL CXCL17 LMLN SLC2A13 PGK1 OXT TRAF6 SLC25A36 DPP8 PSMB11 SIRPD PPIH PHKA2 ADHFE1 CYRIA DUOXA2 HIPK1 IQCE FGF16 MBNL2 WDR45 FRMPD3 OR10D3 RNF185 MSL3 RBBP6 FLOT1 OR6C3 C17orf67 OR52N5 AKIRIN2 TMEM26 OR6T1 NOTO CNOT3 PDX1 TRADD CLEC1B HOXC11 BAZ2B ZNF280B DEFB110 PI3 PIP5KL1 HSPB8 CHODL RHOQ RBM10 VGLL1 KRT3 CD44 TOMM40 DCLRE1B XIRP1 RPS8 IL23R FSHB IL9 GLT6D1 NMUR2 MED25 GPKOW KAT7 GARRE1 SAA4 CDK8 CYP24A1 TACC2 PLAAT5 KIAA1671 OR56B1 SPEM1 HLTF DNAI3 SLC22A8 CYP2F1 LARS1 RP2 CCDC51 PHACTR3 CD274 SH3KBP1 FGF19 ANKIB1 FOXR1 ADGRE5 LRRN3 GFOD2 CLMN PAK1 CLTC FCMR OR4D5 PCDH8 VSIG8 JOSD1 C15orf61 PTRH1 ISOC2 GTF2I IRAK3 EGR3 NR1H2 CSNK2B ASXL2 KCNE5 SUMO3 OR51V1 NANOS2 TIMM44 ZNF280D LYZ TRPM1 SMPDL3A FBXW5 SYNRG PPP1R10 CSRP1 EVX2 DEFB124 RIPPLY2 MOSPD3 PLCL1 NOX4 CP BICC1 FSCB MECP2 DYDC1 MAP3K8 NCALD PRKAB2 XDH MORN5 SLC39A13 CBL NME2 MYL9 NELFE FN3K NEBL KLHDC7B WDR18 NTRK1 TBP CALHM1 DPPA4 SERPINA12 OR5B3 REEP3 SYCE1 FAM170A LY6G5B HCFC1 ARMCX3 USP37 TAF3 MARF1 OR4D9 POPDC1 NKX6-1 PGRMC1 OR6P1 KRT72 OR51M1 EMX1 KRT2 HOXB1 LDAH IFIT3 TBC1D8B METRNL B3GAT1 NFAT5 YJEFN3 SMTN AFG3L2 HBE1 RUNDC3B RPS11 RNF7 TECR HELQ ART3 RPL13 NR2F6 NANOS3 PPY ARHGAP6 SMIM7 GSTM4 PGM5 TRABD OXA1L CYB5A ACTN2 RXRG WDHD1 ZP4 FCGR1A MORF4L2 PRRC2A MED12 EPOR HMGA1 FOXR2 HNRNPA0 UBASH3B OR52N1 PNN KCNQ5 ATP6V0C ANP32B RAX WDR90 TXNDC15 OR5AS1 TBCC SDS USP45 DRC5 MLLT10 TCF4 YEATS2 TRAPPC2L CSGALNACT2 CISD1 ACTL7B IGFBP5 GPR32 CETN1 AGR2 PRR11 CHD7 S1PR2 OR52K1 RWDD2A TRIM6 CYP26C1 ZNF385B SPTSSB PHF14 CYREN ZNF316 AGAP3 THBS1 MAGI1 RNF26 MT-ND3 MRPL28 C10orf71 RPL26 FSAF1 MRPL13 MTERF1 LRRC15 CASC3 MTMR1 TSPAN7 AGXT PLEKHA6 NKX2-6 TNFRSF8 UBE4A AKT2 CD63 FSCN3 GLT8D1 KIAA2013 HOXB13 DCP2 FAM222B TRIM47 RS1 OTOR NKX2-4 MTO1 SDC3 ABI1 ICAM2 RHOXF1 SPEM2 S100A10 WRNIP1 AEN CSF2RA PDS5A MPHOSPH8 TADA3 CD2BP2 IL1R2 THSD7A COASY LCOR EXOSC7 MT-ATP8 PCDH1 SCAF4 PLIN4 PI4KB CRNN IL33 KCNJ9 OR10G2 INO80D NPRL3 TANGO2 INSL6 GMFG PTP4A2 CXCL8 ERCC6 HP ARFIP2 ERBB2 CA3 ECD LRRK2 KRT39 SPATA6 ZMYND8 C15orf40 KDELR2 CHD2 SLC35A5 OR4C12 PDZD11 ATP6V0D2 CCNJL IMPG1 OR4E2 PPP1R14B S1PR4 PRRC2C SURF6 C2orf78 RNASEK PLCH2 MED29 KAT6B NPPA
